Paper: PMC9304625
Gene lists read by software from the paper's tables and supplementary files (Rummagene). Names were converted to human gene symbols, whatever the organism studied; row order is not kept.

Column: Table_2.XLSX-S4_Genes_Priorization-Unnamed_1
Caption: as well as the array information, the contribution of hospitals, and the clinical description (**Supplementary Tables 1–3**)  Click here for additional data file
Genes (484): CD276, CHIT1, MYBPH, EPS15, PJVK, PCYOX1, TP53, ATP1B2, TTI1, HS3ST6, TSPAN33, GPHRB, EIF5A, FGF5, PDCD4, CRYGN, MLST8, TES, TRAPPC9, ITGB3, GPR155, GFPT1, GPR20, SESTD1, DPM3, TBKBP1, MPDU1, CDC50A, TP53AIP1, GIMAP4, PTX4, C1orf185, DAP3, GFER, FLNC, CAMK2D, CHI3L1, TTC39A, ADIG, SANBR, EFNA1, DEMA1, ZBTB1, PKD2L2, NEURL1, VCL, EFNA3, DCST1, PRRX1, MROH9, EFNA4, GARIN1A, PXT1, SH3PXD2A, PLEKHG3, ARSJ, ACAP1, ACADVL, SLC71A2, BBIP1, ST20-MTHFS, SMIM11, NFU1, SPEM2, EGR1, ASIC3, CKS1B, SPEM3, MYOT, CLDN7, ECD, CAV1, TELO2, PLSCR3, TMEM204, IGFALS, CHRAC1, MXD1, RSBN1L, IMPDH1, SLC45A4, SLK, USP34, TMEM60, ALOX15B, SAT2, TGM2, ANXA7, FAM53C, NRDC, SYNM, BCL2A1, KCNAB3, GBX1, SFR1, ABCF2, PRDM8, TMEM183A, EFNB3, CFAP299, PLEKHA3, ADAM15, DUSP5, RAB26, KCNJ5, ZSWIM8, PI16, GJA5, CCNF, MTX1, CHN1, LENEP, SYNPO2L, INSYN1, TRIM46, GSAP, ETV7, RPRD1B, IL6R, NPTN, CPNE5, FKBP7, GABARAP, C21orf140, PYGO2, ATP5MK, AGAP5, HILPDA, NSF, JPT2, SPMIP1, SMARCD3, THBS3, CALHM1, KIF20A, CHRNA1, CCDC136, CTNNA1, CITED4, PPP1R36, TTN, AGO2, TNK1, CLEC10A, POLR2A, SMNDC1, SHBG, NEO1, KCTD11, SPSB3, DENND3, SLC50A1, CHAF1B, CTXND1, RBM28, DNAJC9, PIM1, XPO1, ZBTB7B, SEC24C, MAPK8IP3, NPW, FMOD, LRMDA, GFRA3, MSS51, ADIPOR1, FBP1, FAHD1, ZEB2, OLA1, DVL2, LRRC37A, PCGF6, APLP2, ABCB8, RBM45, OPTC, CLIC6, PTP4A3, MRPS34, DNASE1L2, INA, FILIP1, UBE2Q1, ENTREP3, MUC1, NOXO1, NBPF11, KCP, TNFSF12-TNFSF13, KDM5B, GORAB, GIMAP6, ATG9B, NFYC, ZBTB4, WNT3, FLAD1, IGF1R, MET, NOS3, MYO6, TFEC, NHERF2, CDC23, OPN1SW, AHCYL2, HAGH, TMEM88, H2BK1, NUB1, P4HA1, KCNN3, TBC1D21, ST14, RAB44, MTCH1, NAA38, MYL4, ARHGAP40, TMUB1, MYOZ1, FLI1, CDC25C, ACP6, DCST2, RBM19, PGPEP1L, TMEM256, ADK, SNRNP27, SELL, KCNE1, CALHM3, TXNDC12, COL12A1, NDST2, C2orf42, MEIOB, PGP, AOPEP, STK38, AKAP5, KCNE2, CALHM2, CCDC92, SLFNL1, CHRNB1, RABIF, HNRNPA0, TAF5, PRELP, MRPS16, KCNH2, CHPF2, SENP6, PDCD11, CLK2, WRAP53, CHCHD1, TSC2, TBX3, GIMAP7, FBP2, KLHL12, FAM149B1, ZNF598, MYOG, WNT9B, TRAF7, BARX2, PKIB, IFT140, ESR2, FOXO6, HSPA2, NME5, RIMS3, GIMAP1, SYNE2, CDK5, BCL6B, ZNF664, FAH, RNF11, CLCN7, TBL3, POFUT4, SNRPG, REEP2, ARNT2, ZBTB25, CIRSR, ARL17A, ADRA2A, ATP5MC3, PBXIP1, ZFAND6, SLC2A4, BMP3, REC114, PTK2, CALU, PKD1, SCMH1, TBX5, ETS1, ST7, WDR86, NEURL4, CHRNB2, CYB5R1, WNT8A, FMO3, USP54, RFLNA, EIF4A1, HCN3, VSTM2L, RCAN1, AGAP3, LBP, GOSR2, STN1, SMO, TIMCC, NME3, METTL2B, NUDT13, ANXA4, PEX13, FGF11, TDRD10, SOX15, PRKRA, SGPP1, GMCL1, TMEM176B, ASB10, YBX2, NLGN2, GBA1, CHD3, ADAR, PNPLA1, SYT11, CDKN1A, OSBPL6, ATP6V1F, BRPF3, FASTK, TRAPPC1, ECI1, GARIN1B, CAPZA2, SLC16A13, RNF227, PKLR, SENP3, TMEM95, DRC11L, NUBP2, MTHFD1, IRF5, PMVK, GUCY2D, TNFSF13, RUSC1, SMIM34, CRAMP1, GIMAP2, ANTXR2, CAMK2G, FDPS, ABCA3, GIMAP5, TMEM176A, HCN4, PTPN12, BCL9, NDUFB10, EFCAB13, CDC27, KRTCAP2, DLG4, AAK1, NT5C2, CAV2, SRSF3, AP3M1, RBM20, NCOR2, AOC1, PCBP1, PAPOLG, PDE11A, C6orf89, RNPS1, SYT2, RPS2, KCNN2, COX7A2, EME2, CYB5D1, KCNJ1, ABCF2-H2BK1, RPRML, TMEM102, SMC3, MTHFS, SHC1, SLC4A2, BTG2, DNAH2, ASGR1, RUNX1, SCAMP3, ATF2, TNFSF12, PPFIA4, BPI, KCNQ4, CASKIN1, OSBPL9, ELP5, E4F1, CTPS1, RPL3L, KDM6B, PRRT4, NTHL1, REL, KLHL3, SHOC2, ARHGAP32, ZNF169, PHTF2, ASPRV1, SCRN3, CNTROB, CCDC146, SLC35G6, CEMIP, WIPF1, ASGR2, ARL17B, CD68, PLAU, RALGAPB, TIA1, SPEM1, PHF23, GJA8, CTDNEP1, RNF151, BNIP5, MSRB1, KIAA1755, CFAP70, RPEL1, BRICD5, GPS2, EDN2, BRD8, GIMAP1-GIMAP5, SERINC1, LRRC37A2, FXR2, ADORA1, ABHD17C, TNPO3, SHE, SPOCK1, PPP3CB, PUS10, FGD2, FAM13B, SP9, HSF2, KDM3B, PPIL1, KCTD20, SYNGR3

Column: Table_2.XLSX-S5_CES_Independent_cohort-Unnamed_1
Caption: as well as the array information, the contribution of hospitals, and the clinical description (**Supplementary Tables 1–3**)  Click here for additional data file
Genes (40): PTK2, ESR2, NCOR2, WIPF1, CAMK2D, IGF1R, KIAA1755, NEURL1, MYOZ1, GMCL1, CALU, FKBP7, FAM13B, LRMDA, PITX2, PPFIA4, TBX5, GOSR2, GORAB, CDKN1A, HSF2, KCNH2, ABO, FILIP1, EPS15, KCNN2, DEMA1, AOPEP, ZFHX3, RUNX1, FGF5, ZEB2, GJA5, SCMH1, NKX2-5, CAV1, TNFSF12, ARNT2, NEO1, ADAM15

Column: Table_2.XLSX-S6_Results_MTAG_AF-Unnamed_2
Caption: as well as the array information, the contribution of hospitals, and the clinical description (**Supplementary Tables 1–3**)  Click here for additional data file
Genes (81): IGF1R, NAV2, AOPEP, GATA4, FRMD4B, PKP2, MYO18B, CASQ2, KCNN2, AGBL4, KCND3, PITX2, CEP68, FGF5, EPHA3, KCNH2, IRF2BPL, MYOCD, LHX3, ATXN1, FILIP1, MEX3C, SCMH1, CASZ1, REEP1, KIF3C, KCNJ5, HERC1, TBX5, XXYLT1, RPL3L, SSPN, SLIT3, SPATS2L, CUL4A, LRRC10, ARNT2, ASAH1, SLC9B1, USP34, NEURL1, UST, GNB4, WNT3, LRMDA, NR3C1, CREB5, KCNN3, GJA5, HCN4, PHLDA1, SMAD7, NACA, HIP1R, ERBB4, CDK6, PPFIA4, THRB, RBM20, CAMK2D, FBXO32, CAND2, PPP2R3A, PTK2, TUBA8, HSF2, CGA, CFL2, SLC27A6, DGKB, DPF3, SORL1, ZFHX3, XPO7, NKX2-5, FBRSL1, WIPF1, HSPG2, ARHGAP10, AKAP6, GYPC
